Paper: PMC10620090
Source: Rummagene, which extracts columns of genes from supplementary tables. Genes are given as human symbols even where the study used another organism, and not in the table's order.

Column: 41586_2023_6651_MOESM2_ESM.xlsx-工作表1-Marker
Caption: Freshly isolated PBMCs were plated at **1**  Antibody clones and dilutions used for flow cytometry analysis. Excel file containing a list of antibodies used in flow cytometry analysis
Genes (22): IL2, CXCR5, IL7R, CD24, SDC1, CCR7, CD19, HAVCR2, CD180, CD14, THBD, CEACAM8, CD86, CD4, NRP1, IL6, CD8A, NCAM1, CD38, CD27, IL4, FUT4
